Paper: PMC11577113
Source: Rummagene, which extracts columns of genes from supplementary tables. Genes are given as human symbols even where the study used another organism, and not in the table's order.

Column: 41598_2024_Article_80030.nxml-Table_2-Protein; 41598_2024_Article_80030.nxml-Table_4-Unnamed_0; 41598_2024_Article_80030.nxml-Table_5-Antibody
Genes (10): CD274 EGFR ERBB2 EZH2 MLH1 MSH2 MSH6 PMS2 PTEN TP53

Column: 41598_2024_80030_MOESM1_ESM.docx-0-Symbol
Genes (13): BRCA1 CD274 CDKN2A EGFR ERBB2 ESR1 EZH2 MLH1 MSH2 MSH6 PGR PTEN TP53
